Paper: PMC9470839
Gene lists read by software from the paper's tables and supplementary files (Rummagene). Names were converted to human gene symbols, whatever the organism studied; row order is not kept.

Column: Table_5.xlsx-topblast-Sequence_Desc
Caption: to the “lysosomal related,” “membrane related,” and “MHC-II related” ( Figure 5C ) ( **Table S5**)  Click here for additional data file
Genes (45): ABCA8 ELMO2 TBK1 TOR4A SOX10 SUSD5 NCK1 SF3A2 NUBP1 FERMT3 PRCC VPS18 SAMD9 IGLL5 NFKB2 ITPR3 BMI1 HLA-DRB3 MTMR6 GLIPR2 WDR37 ASAP2 ZZEF1 PTGR2 CLMN VPS16 IDI1 LIMD1 GLRX5 HVCN1 FCSK MAX VPS11 ABR CRLF3 CELF2 TOMM20 LAIR1 STK3 CASP7 DDB2 MYOF CDK5 GSK3B RAPH1
